Paper: PMC5862596
Source: Rummagene, which extracts columns of genes from supplementary tables. Genes are given as human symbols even where the study used another organism, and not in the table's order.

Column: oncotarget-09-13530-s008.docx-0-Supplementary_Table_1G_20_commonest_proteins_as_discovered_by_the_diffusion_propagation_analysis_2
Caption: the 20 post-proteins list, some notable members like NTRK1 (common to 163/285 proteins; see **Supplementary Table 1G**)
Genes (20): ESR1 JUN VCAM1 CDK2 GABARAPL2 COPS5 ELAVL1 NEDD8 CUL3 NTRK1 MDM2 GABARAPL1 SUMO1 CUL7 APP SUMO2 FN1 PCLAF MCM2 TP53

Column: oncotarget-09-13530-s007.docx-0-Supplementary_Table_1F_Peptide_details_for_the_9_proteins_validated_using_MRM_1
Caption: proteins were detected in the tissue lysates and their retention times are given in **Supplementary Table 1F**
Genes (9): LDHA LUM EHD2 PKM HDGF S100A9 AOC3 S100A11 S100A8

Column: oncotarget-09-13530.nxml--p-value
Caption: These 232 proteins were compared with the **1**  List of differentially expressed proteins obtained from TPP and spectrum mill analysis and following the same trend in the literature (Zhang et al., 2014)Gene nameS100A9S100A8SLC3A2LYZMPOPABPC1S100A11PRKDCHNRNPDILF3FASNSRSF1LDHASERPINH1RPS3ASYNCRIPCAPGDBIEIF4A1HDGFXPO1TKTPKMNPM1PTBP1GSTO1LUMCKBDCNEHD2AOC3CA2CA1HSPB6
Genes (34): FASN PRKDC SERPINH1 SYNCRIP LDHA SLC3A2 PTBP1 PKM CAPG LYZ CA1 HNRNPD S100A11 S100A9 EHD2 LUM TKT SRSF1 EIF4A1 AOC3 HDGF DCN HSPB6 NPM1 MPO PABPC1 GSTO1 DBI XPO1 S100A8 CKB ILF3 CA2 RPS3A
